Gene lists read by software from the paper's tables and supplementary files (Rummagene). Names were converted to human gene symbols, whatever the organism studied; row order is not kept.

Genes (1804): AAAS, AARS1, AARS2, AASS, ABAT, ABCA1, ABCA12, ABCA3, ABCA4, ABCB11, ABCB4, ABCB6, ABCC2, ABCC6, ABCC8, ABCC9, ABCG5, ABCG8, ABHD5, ABL1, ACACA, ACAD8, ACAD9, ACADM, ACADS, ACADSB, ACADVL, ACAN, ACAT1, ACO2, ACOX1, ACP4, ACP5, ACSF3, ACTA1, ACTA2, ACTB, ACTC1, ACTG1, ACTG2, ACTL6B, ACTL7A, ACTN1, ACTN2, ACTN4, ACVR1, ACVRL1, ADA, ADA2, ADAMTS13, ADAMTS17, ADAMTSL2, ADAR, ADARB1, ADCY5, ADGRG1, ADGRV1, ADK, ADNP, ADPRS, ADSL, AFG3L2, AGA, AGL, AGO1, AGO2, AGPAT2, AGPS, AGR2, AGRN, AGTPBP1, AGXT, AHCY, AHI1, AICDA, AIPL1, AIRE, AK1, AK2, AKR1C2, AKR1D1, AKT3, ALDH18A1, ALDH1A2, ALDH1A3, ALDH3A2, ALDH5A1, ALDH6A1, ALDH7A1, ALDOA, ALDOB, ALG1, ALG11, ALG12, ALG2, ALG3, ALG6, ALG8, ALOX12B, ALOXE3, ALPL, ALS2, ALX3, ALX4, AMHR2, AMN, AMPD2, AMT, ANK1, ANKH, ANKRD11, ANKRD17, ANO10, ANO3, ANO5, ANTXR2, AP1B1, AP3B1, AP4M1, APC, APOA1, APOB, APP, APRT, AQP2, AQP5, ARF1, ARG1, ARID1A, ARID1B, ARL13B, ARL6, ARMC12, ARMC5, ARMC9, ARSB, ARSG, ASAH1, ASCC3, ASL, ASNS, ASPA, ASS1, ATF6, ATG7, ATL1, ATM, ATOH7, ATP13A2, ATP1A1, ATP1A2, ATP1A3, ATP2A1, ATP2A2, ATP2B1, ATP2C1, ATP5F1A, ATP5MC3, ATP6V0A1, ATP6V0A4, ATP6V0C, ATP6V1A, ATP6V1B1, ATP6V1B2, ATP7B, ATP8A2, ATP8B1, AUH, AVIL, AVP, B3GALT6, B3GAT3, B4GALNT1, B4GALT7, B9D2, BAAT, BAG3, BAP1, BARD1, BBS1, BBS10, BBS12, BBS2, BBS4, BBS5, BBS7, BBS9, BCHE, BCKDHA, BCKDHB, BCL11A, BCS1L, BEST1, BHLHA9, BICD2, BIN1, BLM, BLTP1, BMP1, BMPR1A, BMPR1B, BMPR2, BPNT2, BPTF, BRAF, BRAT1, BRCA1, BRCA2, BRF1, BRIP1, BRPF1, BSND, C1QBP, C2CD3, C3, CACNA1A, CACNA1C, CACNA1E, CACNA1G, CACNA1S, CACNA2D2, CAD, CALM1, CALM2, CALM3, CAMK2A, CAMK2B, CAMTA1, CANT1, CAPN1, CAPN15, CAPN3, CAPN5, CARD11, CARD14, CARMIL2, CARS1, CASQ2, CASR, CAV3, CBL, CBS, CC2D2A, CCBE1, CCM2, CCN6, CCR2, CD36, CDAN1, CDC20, CDC42, CDC42BPB, CDC45, CDH1, CDH11, CDH2, CDH23, CDH3, CDIN1, CDK13, CDK19, CDK8, CDKN2A, CEACAM16, CEBPA, CELA2A, CEP120, CERKL, CFAP410, CFAP43, CFAP61, CFAP74, CFH, CFI, CFTR, CHAT, CHD1, CHD2, CHD3, CHD4, CHD5, CHD7, CHD8, CHEK1, CHEK2, CHKA, CHMP4B, CHN1, CHRNA1, CHRNB1, CHRND, CHRNE, CHRNG, CHST14, CHST3, CHST6, CIB2, CIT, CLCN1, CLCN3, CLCN7, CLCNKB, CLDN14, CLDN16, CLDN19, CLN3, CLN5, CLN6, CLN8, CLPB, CLPP, CLRN1, CNGA1, CNGA3, CNGB1, CNGB3, CNNM2, CNNM4, CNOT3, CNTNAP1, COA7, COCH, COL10A1, COL1A1, COL2A1, COL3A1, COL4A1, COL4A3, COL4A4, COL5A1, COL6A2, COLGALT1, COMP, COPA, COQ2, COQ4, COQ6, COQ7, COQ8A, COQ8B, COX10, CP, CPAP, CPLANE1, CPOX, CPS1, CPT1A, CPT2, CRADD, CRB1, CRB2, CREBBP, CRLF1, CRLS1, CRPPA, CRX, CRYAA, CRYBA4, CRYBB1, CRYBB2, CRYBB3, CRYGC, CRYGD, CRYGS, CSF1R, CSF3R, CSNK2A1, CSNK2B, CTC1, CTCF, CTLA4, CTNNA1, CTNNB1, CTNS, CTSA, CTSC, CTSD, CTSF, CTSK, CUL3, CUL7, CWF19L1, CYB5R3, CYBA, CYCS, CYFIP2, CYP11B1, CYP11B2, CYP17A1, CYP1B1, CYP21A2, CYP24A1, CYP27A1, CYP27B1, CYP2U1, CYP4F22, CYP4V2, CYP7B1, D2HGDH, DAAM2, DARS1, DARS2, DAW1, DBT, DCC, DCLRE1C, DCT, DCTN1, DDB1, DDB2, DDC, DDR2, DDX41, DDX6, DEAF1, DEGS1, DES, DGAT1, DGKE, DGUOK, DHCR24, DHCR7, DHDDS, DHH, DHODH, DHX16, DHX30, DHX37, DLD, DLG4, DLL1, DLL3, DLL4, DNA2, DNAAF11, DNAH11, DNAH2, DNAH5, DNAH7, DNAI1, DNAJB4, DNAJB6, DNAJC30, DNASE2, DNM1, DNM1L, DNM2, DNMT1, DNMT3A, DNMT3B, DOHH, DOK7, DOLK, DONSON, DPAGT1, DPF2, DPH1, DPM1, DPM2, DPYD, DPYS, DRAM2, DSG2, DSG4, DSP, DTNA, DTYMK, DUOX2, DYNC1H1, DYNC2H1, DYNC2I2, DYRK1A, DYSF, EARS2, EBF3, ECEL1, ECHS1, EDAR, EDARADD, EDN3, EDNRB, EED, EEF1A2, EFEMP2, EFL1, EFTUD2, EGLN1, EGR2, EHMT1, EIF2AK2, EIF2AK3, EIF2AK4, EIF2B2, EIF2B4, EIF2B5, EIF4A2, EIF5A, ELAC2, ELANE, ELOVL4, ELP2, ENG, ENPP1, EOGT, EP300, EPHA2, EPHB4, EPRS1, ERCC2, ERCC4, ERCC5, ERCC6, ERCC8, ERF, ESCO2, ESRRB, ETFA, ETFB, ETFDH, ETHE1, ETV6, EVC2, EXOSC3, EXOSC5, EXOSC9, EXT1, EXT2, EYA1, EYS, EZH2, F10, F11, F13A1, F2, F5, F7, FA2H, FAH, FAM111A, FAM20C, FANCA, FANCC, FANCD2, FANCE, FANCI, FARS2, FARSA, FARSB, FAS, FBN1, FBN2, FBP1, FBXL4, FBXO11, FBXW11, FBXW7, FECH, FGB, FGF10, FGF12, FGF3, FGF8, FGF9, FGFR1, FGFR2, FGFR3, FGG, FH, FKBP10, FKRP, FKTN, FLI1, FLII, FLNB, FLNC, FLT4, FLVCR1, FLVCR2, FMO3, FN1, FOLR1, FOXC1, FOXC2, FOXE1, FOXE3, FOXF1, FOXG1, FOXI3, FOXL2, FOXP1, FOXRED1, FSHR, FUCA1, FXN, FZD4, FZD6, FZR1, G6PC1, G6PC3, GAA, GABBR2, GABRA1, GABRA2, GABRB1, GABRB2, GABRB3, GABRG2, GALC, GALE, GALK1, GALNS, GALNT2, GALNT3, GALT, GAMT, GAN, GANAB, GARS1, GATA2, GATA3, GATA4, GATA5, GATA6, GATAD2B, GATM, GBA1, GBA2, GBE1, GCDH, GCH1, GCK, GCM2, GCNT2, GDAP1, GDF2, GDF5, GEMIN5, GFAP, GFI1B, GFM1, GFPT1, GGCX, GGPS1, GH1, GHR, GHRHR, GIMAP5, GIPC3, GJA1, GJA3, GJA5, GJA8, GJB2, GJB3, GJB4, GJB6, GJC2, GLB1, GLDC, GLDN, GLE1, GLI3, GLRA1, GLRX5, GLUD1, GLUL, GM2A, GMPPA, GMPPB, GNA11, GNAI1, GNAI3, GNAO1, GNAS, GNB1, GNB2, GNB4, GNB5, GNE, GNPTAB, GNRHR, GOT2, GP1BA, GP1BB, GP9, GPAA1, GPD1, GPHN, GPI, GPIHBP1, GPT2, GREB1L, GRHPR, GRIA1, GRIA2, GRIA4, GRID2, GRIN1, GRIN2A, GRIN2B, GRIN2D, GRM7, GRXCR1, GSS, GTPBP3, GUCA1A, GUCY2C, GUCY2D, GUSB, GYS2, H3-3B, HAAO, HADH, HADHA, HADHB, HARS1, HARS2, HBA2, HBB, HBG2, HCN1, HCN4, HEATR3, HECW2, HEPACAM, HES7, HESX1, HEXA, HEXB, HFE, HFM1, HGD, HIBCH, HINT1, HJV, HK1, HKDC1, HLCS, HMBS, HMGCL, HMGCR, HMGCS2, HNF1A, HNF1B, HNF4A, HNRNPK, HNRNPU, HOGA1, HPDL, HPGD, HPS5, HRAS, HS2ST1, HSD11B2, HSD17B3, HSD17B4, HSD3B2, HSF4, HSPB1, HSPD1, HTRA1, IARS1, IARS2, IBA57, IDH3A, IDUA, IFIH1, IFNGR1, IFT122, IFT140, IFT172, IFT52, IFT80, IGF1R, IGHMBP2, IHH, IKZF1, IKZF5, IL10RA, IL11RA, IL12RB1, IL7R, IMPG2, INF2, INPP5E, INPP5K, INPPL1, INSR, INTS11, IPO8, IRF2BPL, IRF6, IRX5, ITGA2B, ITGA3, ITGB2, ITGB3, ITGB4, ITGB6, ITPR1, IVD, IYD, JAG1, JAK1, JAK3, JAM3, JUP, KANSL1, KARS1, KAT5, KAT6A, KAT8, KATNB1, KCNA1, KCNA2, KCNB1, KCNC1, KCNC2, KCNC3, KCND3, KCNH1, KCNH2, KCNH5, KCNJ1, KCNJ10, KCNJ11, KCNJ13, KCNJ16, KCNJ2, KCNJ5, KCNK3, KCNMA1, KCNN3, KCNQ1, KCNQ2, KCNQ3, KCNQ4, KCNQ5, KCNT1, KCNT2, KCNV2, KCTD1, KCTD7, KDELR2, KDM1A, KDM3B, KDM6B, KERA, KIF11, KIF1A, KIF1C, KIF21A, KIF22, KIF2A, KIF5A, KIT, KLF1, KLHL3, KLHL40, KLHL7, KMT2A, KMT2B, KMT2D, KMT5B, KPNA3, KRAS, KRIT1, KRT1, KRT10, KRT12, KRT14, KRT16, KRT17, KRT2, KRT5, KRT6A, KRT86, KYNU, L2HGDH, LAMA2, LAMB2, LARS1, LARS2, LBR, LCA5, LCAT, LCK, LCT, LDHD, LDLR, LEP, LFNG, LGI1, LGI4, LHCGR, LHFPL5, LHX3, LIAS, LIG3, LIG4, LIM2, LIPA, LIPH, LIPT1, LITAF, LMBRD2, LMNA, LMNB1, LMOD3, LMX1A, LMX1B, LONP1, LOX, LOXHD1, LPAR6, LPL, LRAT, LRP4, LRP5, LRP6, LRPPRC, LRRK2, LRSAM1, LSS, LYST, LZTR1, MAB21L2, MAF, MAK, MAN1B1, MAN2B1, MANBA, MAP2K1, MAP2K2, MAP3K1, MAP3K7, MAPK1, MAPK8IP3, MAPRE2, MAPT, MARS1, MAT1A, MATN3, MBTPS1, MC2R, MC4R, MCCC1, MCCC2, MCM3AP, MCOLN1, MCPH1, MDH2, MECOM, MECR, MED13L, MED23, MED25, MED27, MEF2C, MEFV, MEGF10, MEIS2, MEN1, MERTK, MET, MFN2, MFRP, MFSD2A, MFSD8, MGAT2, MIP, MIPEP, MITF, MKKS, MKS1, MLC1, MLH1, MLYCD, MMAA, MMAB, MMACHC, MME, MMP13, MMP20, MMP21, MMUT, MNX1, MOCS1, MOGS, MORC2, MOS, MPC1, MPDU1, MPI, MPL, MPO, MPV17, MPZ, MRAS, MRE11, MSH2, MSH6, MSMO1, MSTO1, MTFMT, MTHFD1, MTHFR, MTO1, MTOR, MTR, MTRR, MTTP, MUSK, MUTYH, MVK, MYBPC1, MYBPC3, MYCN, MYH11, MYH14, MYH2, MYH3, MYH7, MYH9, MYL11, MYL2, MYL3, MYMK, MYO15A, MYO5B, MYO6, MYO7A, MYOC, MYRF, MYT1L, NAA15, NADSYN1, NAE1, NAGLU, NAGS, NALCN, NANS, NARS1, NARS2, NAXE, NBAS, NBEAL2, NBN, NCDN, NCF2, NCKAP1L, NDST1, NDUFAF3, NDUFAF5, NDUFAF6, NDUFB8, NDUFS1, NDUFS3, NDUFS7, NDUFS8, NDUFV1, NECTIN4, NEDD4L, NEFL, NEK1, NEK10, NEU1, NEUROG3, NF1, NF2, NFE2L2, NFIB, NFIX, NFKB1, NFU1, NGLY1, NHLRC1, NHLRC2, NIPA1, NIPAL4, NIPBL, NKX2-1, NKX2-5, NKX6-2, NLRC4, NLRP1, NLRP5, NLRP7, NMNAT1, NNT, NOD2, NOG, NOTCH1, NOTCH2, NOTCH3, NPC1, NPC2, NPHP3, NPHP4, NPHS1, NPHS2, NPR2, NPTX1, NR2E3, NR2F1, NR3C1, NR3C2, NR4A2, NRAS, NRCAM, NSD1, NSD2, NSUN2, NTNG2, NTRK1, NTRK2, NUBPL, NUP107, NUP93, NUS1, OAT, OCA2, OGDH, OGDHL, OPA1, OPA3, OPLAH, OPTN, ORAI1, ORC1, ORC6, OSGEP, OSMR, OTOA, OTOF, OTUD6B, OTULIN, OTX2, OXCT1, P2RY12, PADI6, PAFAH1B1, PAH, PAK1, PANK2, PARK7, PARN, PAX2, PAX3, PAX6, PAX8, PAX9, PBX1, PC, PCCA, PCCB, PCDH15, PCSK1, PCSK9, PCYT1A, PCYT2, PDE4D, PDE6A, PDE6B, PDE6C, PDGFRB, PDHB, PDSS1, PDX1, PDXK, PDZD7, PEPD, PEX1, PEX10, PEX16, PEX26, PEX5, PEX6, PEX7, PFKM, PGAP2, PGAP3, PGM1, PGM3, PHACTR1, PHGDH, PHIP, PHKG2, PHYH, PI4KA, PIBF1, PIEZO1, PIEZO2, PIGB, PIGC, PIGK, PIGN, PIGO, PIGS, PIGT, PIGV, PIGW, PIK3CD, PIK3R1, PIK3R2, PINK1, PITX2, PKD1, PKD2, PKHD1, PKLR, PKP2, PLA2G4A, PLA2G6, PLAA, PLCB4, PLCE1, PLCG2, PLCZ1, PLD1, PLG, PLOD1, PLPBP, PLS1, PLXNA1, PMM2, PMP2, PMP22, PMPCA, PMPCB, PMS2, PNKP, PNLDC1, PNP, PNPLA1, PNPLA2, PNPLA6, PNPO, PNPT1, POC1A, POGLUT1, POGZ, POLD1, POLG, POLR1C, POLR1D, POLR3A, POLR3B, POLRMT, POMGNT1, POMGNT2, POMT1, POMT2, POP1, POPDC3, POR, POT1, POU1F1, POU3F3, POU4F3, PPA2, PPARG, PPIL1, PPOX, PPP1CB, PPP2CA, PPP2R1A, PPP2R3C, PPP2R5D, PPP3CA, PPT1, PRDM12, PRDX3, PRF1, PRKACB, PRKAG2, PRKAR1A, PRKCG, PRKDC, PRKN, PRMT7, PRNP, PROC, PROKR2, PROM1, PROP1, PRORP, PROS1, PRPF3, PRPF31, PRPF8, PRPH2, PRRT2, PRRX1, PRSS1, PRSS56, PRUNE1, PSAP, PSAT1, PSEN1, PSEN2, PSMB8, PTCH1, PTDSS1, PTEN, PTH1R, PTHLH, PTPN11, PTPN23, PTRHD1, PTS, PUF60, PURA, PYCR1, PYCR2, PYGL, PYGM, PYROXD1, QARS1, QDPR, QRICH1, RAB11B, RAB27A, RAB34, RAB7A, RAC1, RAC2, RAC3, RACGAP1, RAD21, RAD51, RAD51C, RAF1, RAG1, RAG2, RALA, RAP1B, RAPSN, RARB, RARS1, RARS2, RASGRP2, RB1, RBPJ, RCBTB1, RDH12, RDH5, RECQL4, REEP1, RET, RFT1, RFX6, RHAG, RHO, RHOBTB2, RIGI, RIPK4, RIT1, RLBP1, RMND1, RNASEH2A, RNASEH2B, RNASEH2C, RNF216, RNPC3, ROBO3, ROR2, RORA, RORB, RPE65, RPGRIP1, RPGRIP1L, RPIA, RPL13, RPL15, RPL3L, RPS19, RPSA, RRAGD, RRM2B, RSPO4, RTEL1, RTN4IP1, RTTN, RUNX1, RUNX2, RYR1, RYR2, SACS, SAMD9, SAMD9L, SAMHD1, SAR1B, SATB1, SATB2, SBDS, SBF1, SBF2, SC5D, SCARF2, SCN1A, SCN1B, SCN2A, SCN3A, SCN4A, SCN4B, SCN5A, SCN8A, SCN9A, SCNN1B, SCO2, SCUBE3, SCYL1, SDHA, SDHAF1, SDHB, SDHC, SDHD, SDR9C7, SEC23B, SEC24D, SELENON, SEPSECS, SERAC1, SERPINA1, SERPINC1, SERPING1, SERPINI1, SETD1B, SETD5, SETX, SFTPA1, SFTPA2, SFTPC, SGCA, SGCB, SGCE, SGCG, SGPL1, SGSH, SH3TC2, SHH, SHMT2, SHOX, SI, SIAH1, SIGMAR1, SIX1, SIX3, SKI, SKIC2, SLC10A7, SLC11A2, SLC12A1, SLC12A3, SLC12A5, SLC12A6, SLC13A3, SLC13A5, SLC17A5, SLC18A2, SLC19A2, SLC19A3, SLC1A2, SLC1A4, SLC20A2, SLC22A12, SLC22A5, SLC25A1, SLC25A11, SLC25A12, SLC25A13, SLC25A15, SLC25A19, SLC25A20, SLC25A22, SLC25A26, SLC25A38, SLC25A4, SLC25A46, SLC26A2, SLC26A3, SLC26A4, SLC26A8, SLC27A4, SLC29A3, SLC2A1, SLC2A10, SLC2A2, SLC2A9, SLC32A1, SLC34A1, SLC34A3, SLC35A1, SLC35C1, SLC38A8, SLC39A14, SLC39A4, SLC39A7, SLC39A8, SLC3A1, SLC40A1, SLC45A2, SLC46A1, SLC4A1, SLC4A11, SLC4A4, SLC52A2, SLC52A3, SLC5A1, SLC5A2, SLC5A5, SLC5A7, SLC6A1, SLC6A19, SLC6A3, SLC6A5, SLC7A7, SLC7A9, SLC9A3, SLCO2A1, SLFN14, SLURP1, SMAD2, SMAD3, SMAD4, SMARCA2, SMARCA4, SMARCAL1, SMARCB1, SMARCC2, SMARCD1, SMARCE1, SMC3, SMCHD1, SMN2, SMO, SMOC1, SMPD1, SNAP25, SNAPC4, SNCA, SNRNP200, SOD1, SORD, SOS1, SOS2, SOX10, SOX11, SOX2, SOX4, SOX5, SOX9, SPAST, SPECC1L, SPG11, SPG7, SPI1, SPINT2, SPOP, SPR, SPTA1, SPTAN1, SPTB, SPTBN1, SPTBN2, SPTLC1, SPTLC2, SRD5A2, SRP54, SSBP1, ST3GAL3, ST3GAL5, STAG1, STAMBP, STAR, STAT1, STAT3, STAT5B, STAT6, STIM1, STING1, STK11, STRA6, STRC, STT3A, STUB1, STX1B, STXBP1, STXBP2, SUCLA2, SUCLG1, SULT2B1, SUMF1, SUN5, SUOX, SUPT16H, SURF1, SUZ12, SYK, SYNGAP1, SYNJ1, SYT1, SYT2, TACR3, TACSTD2, TAF2, TALDO1, TAMM41, TAOK1, TARS2, TAT, TBC1D24, TBCD, TBCK, TBK1, TBL1XR1, TBR1, TBX1, TBX19, TBX4, TBX5, TBXAS1, TCF12, TCF4, TCIRG1, TCOF1, TECTA, TEK, TERT, TET3, TF, TFAP2B, TFR2, TG, TGDS, TGFB1, TGFB2, TGFB3, TGFBI, TGFBR1, TGFBR2, TGM1, TGM5, TH, THAP1, THOC6, THPO, THRA, THRB, TIMM50, TIMP3, TJP2, TK2, TLK2, TMC1, TMEM138, TMEM151A, TMEM216, TMEM218, TMEM231, TMEM63A, TMEM67, TMPRSS3, TMX2, TNFRSF11A, TNFRSF13B, TNFRSF1A, TNNC1, TNNI3, TNNT2, TNPO2, TNR, TOE1, TOP3A, TP53, TP53RK, TP63, TPI1, TPK1, TPM1, TPM2, TPM3, TPO, TPP1, TRAF7, TRAPPC11, TREX1, TRIM32, TRIM37, TRIO, TRIP12, TRIP13, TRIT1, TRMU, TRNT1, TRPC6, TRPM1, TRPM6, TRPS1, TRPV3, TRPV4, TRPV6, TRRAP, TSC1, TSC2, TSEN2, TSFM, TSHR, TSPAN12, TSPEAR, TTC21B, TTI1, TTI2, TTN, TTR, TUBA1A, TUBA4A, TUBB, TUBB1, TUBB2A, TUBB2B, TUBB3, TUBB4A, TUBB8, TUBG1, TULP1, TWIST1, TWNK, TYK2, TYMP, TYR, TYRP1, UBA2, UBA5, UBE3A, UBIAD1, UBR1, UFSP2, UGDH, UGT1A1, UMOD, UNC13D, UNC45A, UNC45B, UQCC2, UQCRC1, UQCRC2, UROD, UROS, USB1, USH1C, USH2A, USP53, VAC14, VAMP2, VARS1, VARS2, VCP, VDR, VHL, VKORC1, VLDLR, VMA12, VPS41, VPS4A, VRK1, VWF, WARS1, WARS2, WASHC4, WASHC5, WDR1, WDR19, WDR26, WDR35, WDR62, WDR73, WDR81, WFS1, WNT1, WNT10A, WNT10B, WNT5A, WNT7A, WRN, WWOX, XPA, XPR1, XRCC4, YARS1, YARS2, YWHAG, YY1, ZBTB11, ZBTB18, ZBTB20, ZBTB7A, ZEB2, ZIC2, ZMPSTE24, ZMYND10, ZMYND11, ZNF335
Column: 41467_2025_63234_MOESM6_ESM.xlsx-Supplementary_Fig4-gene

Paper: PMC12462468 (part 3 of 3)
